Gene lists read by software from the paper's tables and supplementary files (Rummagene). Names were converted to human gene symbols, whatever the organism studied; row order is not kept.

Genes (45): AMPD3, BMI1, BMPR2, CD164, CD24, CD274, CD276, CD28, CD33, CD47, CD70, CD79A, CD81, CDC123, CDC14A, CDC16, CDC25A, CDC25B, CDC25C, CDC27, CDH13, CDK10, CDK2, CDK3, CDK4, CDK5, CDK5R1, CDK6, CDK7, CDK9, CDKN1A, CDKN1C, CDKN2A, CDKN2C, CDKN2D, CDKN3, OGG1, RAB39A, RPAP1, RYR1, SERPINB6, TAF4B, TRIM8, UBE3C, ZNF687
Column: 41413_2022_216_MOESM2_ESM.xlsx-Sheet1-Proliferation
Caption: endothelial cells across time points. Gene lists for modular scores are shown in File **S1**  Supplementary Data

Genes (48): ACVRL1, AGGF1, AMOT, ANG, ANGPTL3, ANGPTL4, ATP5IF1, BTG1, C1GALT1, CANX, CDH13, CHRNA7, COL4A2, COL4A3, CXCL8, EGF, EMCN, EPGN, ERAP1, FOXO4, HTATIP2, IL17F, IL18, MYH9, NF1, NOTCH4, NPPB, NPR1, NUCLEOLIN, PF4, PLG, PML, PROK2, RHOB, RNH1, ROBO4, RUNX1, SCG2, SERPINF1, SHH, SPHK1, SPINK5, STAB1, TGFB2, THY1, TNFSF12, TNNI3, VEGFA
Column: 41413_2022_216_MOESM2_ESM.xlsx-Sheet1-Angiogenesis_VesselGrowth
Caption: endothelial cells across time points. Gene lists for modular scores are shown in File **S1**  Supplementary Data

Genes (93): ABI1, ARNT, AXL, BAIAP2, BCAR1, BRK1, CADM4, CDC42, CLEC14A, CNMD, CRK, CYBA, CYBB, CYFIP1, CYFIP2, DAB2IP, DOCK1, ELMO1, ELMO2, EMILIN1, EPN2, FGF10, FGF18, FGF9, FLT1, FLT4, FOXC1, FOXC2, FYN, FZD4, GRB10, HGS, HHEX, HIF1A, HSP90AA1, HSPB1, IL1B, ITGA5, ITGAV, ITGB3, KDR, MAPK11, MAPK14, MAPKAPK2, MAPKAPK3, MMRN2, MT3, MYOF, NCF1, NCF2, NCF4, NCK1, NCK2, NCKAP1, NCKAP1L, NEDD4, NIBAN2, NRP1, NRP2, PAK2, PDCD6, PGF, PIK3CA, PIK3CB, PIK3R1, PIK3R2, PRKCB, PRKD1, PRKD2, PTK2, PTK2B, PTPN1, PXN, RAC1, RHOA, ROCK1, ROCK2, SH2D2A, SHB, SHC2, SRC, SULF1, TMEM204, TNMD, VAV1, VAV2, VAV3, VEGFA, VEGFB, VEGFC, VEGFD, VTN, WASF2
Column: 41413_2022_216_MOESM2_ESM.xlsx-Sheet1-VEGF_Pathway
Caption: endothelial cells across time points. Gene lists for modular scores are shown in File **S1**  Supplementary Data

Genes (109): ANOS1, APLN, CBL, CCN2, CEP57, CREB3L1, CRKL, CTNNB1, DSTYK, ESRP1, ESRP2, FAM20C, FAT4, FGF1, FGF10, FGF12, FGF16, FGF17, FGF18, FGF19, FGF2, FGF20, FGF21, FGF22, FGF23, FGF3, FGF4, FGF5, FGF6, FGF7, FGF8, FGF9, FGFBP1, FGFBP3, FGFR1, FGFR2, FGFR3, FGFR4, FGFRL1, FIBP, FLRT1, FLRT2, FLRT3, FRS2, FRS3, FUZ, GALNT3, GATA3, GPC1, GRB2, GTF2F1, GTF2F2, HHIP, HNRNPA1, HNRNPF, HNRNPH1, HNRNPM, IQGAP1, KIF16B, KL, KLB, LRIT3, MAPK1, MAPK3, NCBP1, NCBP2, NDST1, NGFR, NOG, NPTN, OTX2, POLR2A, POLR2B, POLR2C, POLR2D, POLR2E, POLR2F, POLR2G, POLR2H, POLR2I, POLR2J, POLR2K, POLR2L, PRDM14, PRKD2, PTBP1, PTPN11, RAB14, RBFOX2, RUNX2, SETX, SHCBP1, SHISA2, SHOC2, SMOC2, SPRED1, SPRED2, SPRY1, SPRY2, SPRY3, SPRY4, SULF1, SULF2, THBS1, TIA1, TIAL1, TRIM71, WNT4, WNT5A
Column: 41413_2022_216_MOESM2_ESM.xlsx-Sheet1-FGF_Pathway
Caption: endothelial cells across time points. Gene lists for modular scores are shown in File **S1**  Supplementary Data

Genes (150): APC, APC2, AXIN1, AXIN2, BTRC, CACYBP, CAMK2A, CAMK2B, CAMK2D, CAMK2G, CCND1, CCND2, CCND3, CER1, CHD8, CHP1, CHP2, CREBBP, CSNK1A1, CSNK1A1L, CSNK1E, CSNK2A1, CSNK2A2, CSNK2B, CTBP1, CTBP2, CTNNB1, CTNNBIP1, CUL1, CXXC4, DAAM1, DAAM2, DKK1, DKK2, DKK4, DVL1, DVL2, DVL3, EP300, FBXW11, FOSL1, FRAT1, FRAT2, FZD1, FZD10, FZD2, FZD3, FZD4, FZD5, FZD6, FZD7, FZD8, FZD9, GSK3B, JUN, LEF1, LRP5, LRP6, MAP3K7, MAPK10, MAPK8, MAPK9, MMP7, MYC, NFAT5, NFATC1, NFATC2, NFATC3, NFATC4, NKD1, NKD2, NLK, PLCB1, PLCB2, PLCB3, PLCB4, PORCN, PPARD, PPP2CA, PPP2CB, PPP2R1A, PPP2R1B, PPP2R5A, PPP2R5B, PPP2R5C, PPP2R5D, PPP2R5E, PPP3CA, PPP3CB, PPP3CC, PPP3R1, PPP3R2, PRICKLE1, PRICKLE2, PRKACA, PRKACB, PRKACG, PRKCA, PRKCB, PRKCG, PRKX, PSEN1, RAC1, RAC2, RAC3, RBX1, RHOA, ROCK1, ROCK2, RUVBL1, SENP2, SFRP1, SFRP2, SFRP4, SFRP5, SIAH1, SKP1, SMAD2, SMAD3, SMAD4, SOX17, TBL1X, TBL1XR1, TBL1Y, TCF7, TCF7L1, TCF7L2, TP53, VANGL1, VANGL2, WIF1, WNT1, WNT10A, WNT10B, WNT11, WNT16, WNT2, WNT2B, WNT3, WNT3A, WNT4, WNT5A, WNT5B, WNT6, WNT7A, WNT7B, WNT8A, WNT8B, WNT9A, WNT9B
Column: 41413_2022_216_MOESM2_ESM.xlsx-Sheet1-WNT_Pathway
Caption: endothelial cells across time points. Gene lists for modular scores are shown in File **S1**  Supplementary Data

Genes (8): CNMD, IFNG, IL18, IL1B, PF4, SERPINF1, TIMP2, TNNI3
Column: 41413_2022_216_MOESM2_ESM.xlsx-Sheet1-Angiogenic_inhibition
Caption: endothelial cells across time points. Gene lists for modular scores are shown in File **S1**  Supplementary Data

Paper: PMC9156761
